Gene lists read by software from the paper's tables and supplementary files (Rummagene). Names were converted to human gene symbols, whatever the organism studied; row order is not kept.

Genes (9): CFHR2 CFH ARMS2 TNXB C3 CFB MSH5 C4A C2
Column: fgene-14-1274743.nxml-TABLE_1-Gene

Paper: PMC10859408
